Gene lists read by software from the paper's tables and supplementary files (Rummagene). Names were converted to human gene symbols, whatever the organism studied; row order is not kept.

Genes (1495): AACS, AAGAB, AAMDC, ABCA1, ABCA2, ABCA3, ABCB1, ABCB6, ABCB8, ABCC2, ABCF1, ABHD4, ABHD5, ABL2, ABT1, ACAA1, ACACB, ACOT8, ACP1, ACSL1, ACSS3, ACTA1, ACTG1, ACTL6B, ACTN2, ACTR5, ACVR2A, ACYP1, ADAM20, ADAMTS1, ADAT1, ADCY8, ADD3, ADGRB3, ADGRG2, ADGRG6, ADGRL1, ADH1B, ADIPOR2, ADISSP, ADNP2, ADSS2, AEBP1, AFDN, AFF1, AGFG1, AGFG2, AGK, AHCY, AHNAK, AJAP1, AK5, AKAP1, AKAP6, ALAD, ALCAM, ALDH3A1, ALDH5A1, ALK, AMFR, AMOT, ANGPTL2, ANGPTL7, ANKRD1, ANKRD36, ANKRD46, ANO1, ANXA7, AOX1, AP1G2, AP1S1, AP2A2, AP3D1, APAF1, APC2, APEX2, APLP2, APMAP, APOBEC3C, APOBEC3G, ARAP2, ARF4, ARFGAP3, ARHGAP22, ARHGAP26, ARHGAP6, ARHGEF17, ARHGEF6, ARHGEF7, ARHGEF9, ARID4B, ARL1, ARL2, ARL2BP, ARL4C, ARL4D, ARL6IP1, ARNT2, ARPC2, ARPC5, ARVCF, ASH1L, ASMT, ASPN, ASXL1, ATG3, ATMIN, ATOX1, ATP11B, ATP13A1, ATP2C1, ATP2C2, ATP5MC3, ATP5ME, ATP5MF, ATP5MJ, ATP6AP2, ATP7B, ATP8B1, ATR, ATRAID, ATXN1, ATXN7L3B, AUTS2, AVPR1A, B3GALT2, B3GAT3, B9D1, BBIP1, BBS4, BBX, BCAP31, BICD1, BICRA, BIRC3, BLZF1, BMPR1B, BNC2, BNIP1, BOLA1, BPGM, BRAP, BRD3OS, BRD4, BRD9, BTBD7, BTK, BTN2A2, BUB3, BUD31, C10orf88, C1orf116, C1orf21, C1orf216, C4BPA, C5orf15, CA4, CACNA1A, CACNA1C, CALCA, CALM1, CALR, CAMK2B, CAMP, CAMSAP1, CAMTA1, CAP2, CAPN1, CAPRIN2, CAPZA2, CARTPT, CASP1, CASP8, CASQ2, CAV1, CAVIN1, CBX6, CBX8, CCDC186, CCDC22, CCDC51, CCDC57, CCDC88A, CCL5, CCNB1, CCNO, CCP110, CD1B, CD207, CD248, CD28, CD300A, CD40, CD47, CD6, CD69, CD74, CD79A, CD99, CDC42, CDC42EP3, CDC45, CDH15, CDH6, CDHR5, CDK13, CDK20, CDK2AP1, CDK5RAP1, CDK9, CDKN1A, CDKN1C, CDKN2A, CDR2L, CEACAM6, CEBPD, CELF2, CELSR1, CENPC, CENPI, CENPU, CEP112, CEP164, CEP350, CEP57, CEP68, CES2, CFAP298, CFAP45, CFDP1, CFLAR, CHAF1A, CHAF1B, CHIC2, CHN2, CHPF2, CHRND, CHST2, CIDEC, CKAP4, CLASRP, CLC, CLCA2, CLCN3, CLDN3, CLEC11A, CLK3, CLMN, CLPS, CLSTN1, CLTA, CLUL1, CMC4, CNMD, CNN3, CNOT3, CNOT8, CNOT9, CNPPD1, CNPY2, COG5, COL11A1, COL11A2, COL21A1, COL4A3, COL5A1, COL6A1, COL6A2, COL8A2, COLEC10, COLQ, COPS8, COQ7, CORO1B, COX11, COX15, COX4I1, COX5B, COX6A2, CP, CPNE3, CPSF6, CRAT, CREM, CRISP1, CSF1R, CSF2, CSF2RB, CSGALNACT2, CSN2, CSNK1G1, CSTB, CSTF1, CTBP1, CTBP2, CTDSPL, CTNNAL1, CTRC, CTSB, CUL5, CUZD1, CXCL13, CXXC4, CYB5R1, CYBB, CYFIP2, CYP11B1, CYP1B1, CYP2A7, CYP2J2, CYP39A1, CYP3A7, DAB2, DACH1, DAG1, DAGLA, DAZAP2, DBI, DBNDD1, DCAF11, DCLRE1C, DCN, DCTN5, DCUN1D4, DCX, DDAH2, DDOST, DDX10, DDX17, DDX19A, DDX49, DECR1, DEDD, DEK, DENND1B, DENND3, DESI1, DGCR2, DGKH, DHCR7, DHRS2, DHX35, DHX58, DHX9, DIAPH1, DICER1, DIO2, DKK2, DKK3, DLC1, DLG1, DLG3, DNAAF11, DNAJB12, DNAJC9, DNASE1, DNASE2, DOC2A, DOT1L, DRAM1, DRG1, DST, DTX3, DUS4L, DUSP2, DUSP26, DUSP4, DUT, DXO, DYNC1LI1, DYNLL1, DYNLT3, DYRK1A, DYRK2, DYRK3, E4F1, EDA, EDIL3, EFCAB14, EFEMP1, EFNA4, EFS, EGR1, EIF1, EIF2AK2, EIF3B, EIF4A3, EIF4E2, ELF5, ELL, ELL2, ELMO2, ELOVL1, EML2, EML3, EMX1, ENDOG, ENDOU, ENG, ENO1, ENOSF1, ENOX2, ENPP2, ENTREP1, ENTREP3, EPHA2, EPHB2, EPO, EPS15L1, EPS8L1, EPYC, ERAL1, ERAP1, ERBB4, ERCC1, ERG28, ERLIN1, ESR1, ETNK2, EVI2B, EVPL, EXOC7, EXOG, EXOSC2, EXTL3, EZR, F5, F8, FABP6, FABP7, FAM163A, FAM168A, FAM20B, FAM234B, FAM3C, FAM50A, FAM89B, FAM8A1, FAR2, FARS2, FASLG, FASTK, FAXDC2, FBN2, FBXL15, FBXL8, FBXO21, FBXO42, FDX1, FGD1, FGF2, FGF21, FGFR1, FGFR2, FGL2, FH, FHL1, FKBP1A, FKRP, FLNA, FLOT2, FLT3, FN1, FNBP4, FNDC3B, FOXA2, FOXG1, FOXJ1, FOXK2, FPR2, FRZB, FTO, FUT2, FYB1, FZD1, GABARAPL1, GABBR2, GABRR1, GALNT3, GALNT7, GALR1, GALT, GANAB, GAPDH, GAS2L1, GATA4, GATB, GATM, GBE1, GBP1, GBP2, GCAT, GDF9, GEM, GEMIN6, GFAP, GFOD1, GGA2, GGA3, GH1, GJA1, GLB1, GLCE, GLIPR1, GLYR1, GMPR, GMPS, GNAI1, GNAI3, GNAS, GNAT3, GNB5, GNG5, GNL3L, GNPDA1, GON4L, GP5, GP6, GPD1, GPD1L, GPD2, GPR107, GPR17, GPR176, GPR21, GPR37L1, GPR4, GPR88, GPS2, GPSM3, GRB10, GRIN2C, GRK6, GRM4, GRSF1, GSK3A, GTF2H2, GTF2I, GTF2IRD2B, GTPBP1, GTPBP6, GULP1, GYPA, GZMH, H2AC4, H2AP, H3-3A, H4C11, HAAO, HADH, HAO1, HAP1, HARS2, HAT1, HCFC1, HCN2, HDAC3, HDDC2, HDGFL3, HDLBP, HEBP2, HFE, HGD, HGF, HGH1, HIBCH, HIF1AN, HILPDA, HIPK2, HIPK3, HIRIP3, HLA-DQA1, HLA-DRB4, HMBOX1, HMCES, HMGB1, HMGCS2, HNF4A, HNRNPD, HNRNPDL, HNRNPUL1, HOXA10, HOXA2, HOXA6, HOXB7, HPS1, HRK, HS6ST1, HSBP1, HSD17B4, HSD17B8, HSPA12A, HSPA13, HSPA4L, HSPA5, HSPBP1, HSPD1, HTR6, HTRA1, HTT, HUNK, HYPK, IBTK, ICAM1, ICAM2, ICE2, IDE, IDH3A, IDS, IDUA, IER2, IER3, IGF1R, IKBKE, IL10RB, IL13RA1, IL1RAP, IL6R, IL7R, IMPG1, INHBE, INPP4B, INPP5A, INPP5B, INPP5F, INTS1, INTS6, IP6K1, IPO9, IRF5, ISG20, ITGA2B, ITGA7, ITGBL1, ITIH2, ITIH5, ITM2A, ITPK1, IVD, IZUMO4, JADE3, JAK3, JMJD6, JUN, KAT2A, KAT6B, KCNB2, KCND1, KCNE2, KCNJ6, KCNK3, KCNMA1, KDELR3, KDM3A, KDM4A, KEAP1, KIAA0040, KIAA0513, KIAA0586, KIF13B, KIF22, KIF3C, KIF5C, KIR2DS4, KLC1, KLF1, KLF10, KLF3, KLF4, KLHL27, KLK13, KLK2, KLK3, KLK5, KLRC4, KLRD1, KMT2B, KNOP1, KPNB1, KRCC1, KRT10, KRT15, KRT6A, KRTAP4-7, L1CAM, LAMA2, LAMA3, LAMA5, LAMB3, LAMP1, LAMP2, LAMP3, LBP, LDLRAD4, LDOC1, LEF1, LEFTY2, LEPROTL1, LHB, LHPP, LIAS, LIFR, LIG4, LILRA2, LILRB2, LIMK1, LLGL1, LMAN1, LMNA, LMTK2, LOC728392, LPAR4, LPCAT1, LPIN1, LRAT, LRBA, LRFN3, LRIG2, LRP6, LRRC1, LRRC14, LSM1, LSM12, LSM4, LSM7, LST1, LTB4R, LY75, LY9, LYL1, LYPD1, LYRM4, LYSET, LYST, LZTS1, MAD2L1, MAD2L1BP, MAFF, MAGEA4, MAGI1, MAGI2, MAGOH, MAGOHB, MAK, MAML1, MAN2A1, MAP2K5, MAP2K6, MAP3K12, MAP3K13, MAP4, MAP4K2, MAP4K3, MAPKAPK2, MAPT, MARCKS, MARK1, MATK, MAU2, MAX, MBD5, MBNL3, MBOAT7, MCF2L, MCM3AP, MCM4, MCM6, MCUB, MCUR1, MDM2, MED24, MEF2A, MEFV, MEP1B, MERTK, MET, METTL22, METTL3, MFAP5, MFGE8, MFN1, MFNG, MGAT5, MGST2, MIA3, MICA, MIEF1, MIIP, MINDY3, MKI67, MKRN1, MLH3, MLX, MMP14, MNT, MOAP1, MOB1A, MOG, MORC1, MORC2, MPG, MPIG6B, MPO, MPPE1, MPST, MPZ, MR1, MRC2, MRM2, MRPS12, MRPS18A, MRPS31, MRTO4, MS4A2, MSRB2, MSX2, MT1G, MT1X, MTA2, MTAP, MTCL1, MTERF3, MTF2, MTM1, MTO1, MTR, MTRR, MTX2, MVK, MYC, MYF6, MYH14, MYL4, MYL7, MYO1B, MYO1D, MYOT, NAGA, NBPF1, NDE1, NDOR1, NDUFA13, NDUFAF5, NDUFB8, NDUFS1, NDUFS2, NEK2, NEK3, NET1, NEURL1, NEUROG2, NF2, NFATC2IP, NFATC3, NFKB2, NFKBIA, NHERF1, NID1, NKTR, NKX2-1, NLGN1, NLRX1, NME1, NME5, NME6, NME7, NMU, NNMT, NOC4L, NOL7, NOL9, NOLC1, NOTCH2, NPAS2, NPC2, NPHP4, NPR2, NPR3, NPY1R, NR3C2, NR4A3, NRG1, NRXN1, NRXN3, NSD1, NSG1, NSMAF, NSUN3, NTRK3, NTS, NUBP1, NUCB1, NUDT11, NUDT15, NUDT21, NUP210, NUP62, OAS1, ODAM, OGT, OPA1, OPCML, OR1E1, OR2H2, OR3A1, OR6A2, OSBPL11, OSBPL3, OSBPL7, OSGIN2, OSM, OSR2, P2RX5, P2RX6, P4HB, PADI4, PAF1, PAH, PAK1, PAK6, PAPOLB, PAQR6, PARD6A, PARK7, PASK, PATZ1, PAX8, PBOV1, PCCA, PCDH11X, PCDHGC3, PCGF2, PCMT1, PDCL, PDE12, PDE3B, PDE4D, PDE4DIP, PDE8A, PDGFD, PDGFRA, PDK2, PDLIM4, PDP1, PDPN, PDXK, PDYN, PDZD2, PECAM1, PEMT, PEX11A, PEX7, PFDN1, PFDN4, PFKFB3, PGAP3, PGRMC2, PGS1, PHACTR2, PHC1, PHF2, PHF20, PHOX2B, PICALM, PIGB, PIGF, PIGN, PIK3C3, PIK3IP1, PIK3R3, PIM1, PIM2, PIP4K2A, PITPNA, PITPNC1, PKN2, PKNOX2, PKP2, PLA2G2A, PLA2G7, PLAAT4, PLBD1, PLCB1, PLCH1, PLCL2, PLEC, PLEKHB2, PLK2, PLK3, PLK4, PLPP1, PLXNB3, PMP2, PMPCA, PNOC, PNPLA3, PODXL, PODXL2, POLD3, POLR2D, POP1, POPDC3, POSTN, POT1, PPFIA1, PPFIA4, PPID, PPIL2, PPM1A, PPP1CA, PPP1R10, PPP1R12A, PPP1R12B, PPP1R2, PPP1R7, PPP2R1B, PPP2R2A, PPP2R5D, PPP2R5E, PPP4R3B, PPP5C, PRCP, PRDX3, PRG2, PRKAR2A, PRKCB, PRPF31, PRPS1, PRPS2, PRR3, PRR5, PRRC2C, PRSS23, PRSS8, PSAP, PSEN1, PSEN2, PSENEN, PSG5, PSMA1, PSMB3, PSMB7, PSMD1, PSMD14, PSMD4, PSMD9, PSME3IP1, PSMG2, PTGS1, PTHLH, PTPA, PTPN11, PTPN14, PTPRU, PUDP, PUM1, PVR, PXDC1, PXMP4, PYGO1, QDPR, QPRT, QTRT2, R3HDM4, RAB1B, RAB5A, RABAC1, RABGGTB, RAD23A, RAD51C, RANGRF, RAPGEF2, RAPGEF5, RASGRF1, RASSF2, RBBP4, RBFOX2, RBM25, RBM6, RBMX2, RECK, REEP1, RELA, RETREG1, RETREG2, RFPL1, RFWD3, RFX3, RFXANK, RGP1, RGS11, RGS12, RGS16, RGS2, RHBDF1, RHBDL1, RHBG, RHD, RHOBTB1, RHOBTB3, RHOT2, RIBC2, RING1, RIOK2, RIOK3, RIOX1, RIOX2, RIT1, RMDN1, RNF126, RNF128, RNF138, RNF14, RNF34, RNF8, RNPEPL1, RO60, RPA3, RPL10L, RPL11, RPL26L1, RPRD2, RPS11, RPS16, RPS19, RPS27A, RPS28, RPS6KA6, RPS7, RRBP1, RRP1, RRP7A, RSAD1, RSL1D1, RSRC2, RTCB, RTF1, RTL8C, RTN4, RUBCNL, RUNX2, RWDD3, RXYLT1, S100A9, S100B, SAMM50, SARDH, SART1, SC5D, SCAI, SCAMP4, SCARB2, SCCPDH, SCIN, SCLY, SCN1A, SCNN1B, SCNN1G, SCP2, SCRN1, SDK2, SEC23B, SEC62, SELE, SELENOP, SELL, SEMA3B, SEMA3E, SEMA4D, SENP5, SEPHS1, SERPINE1, SESN1, SETD3, SFTPC, SFTPD, SGCD, SGSH, SH2D1A, SH3BGR, SH3BGRL, SH3BP2, SH3GLB2, SHANK2, SHMT2, SHOC2, SIGLEC6, SINHCAF, SKIC2, SKIC8, SKP2, SLAMF7, SLC10A3, SLC13A3, SLC14A1, SLC15A2, SLC16A1, SLC16A3, SLC16A5, SLC16A7, SLC16A8, SLC17A1, SLC19A1, SLC19A2, SLC1A5, SLC22A3, SLC25A20, SLC25A4, SLC26A6, SLC27A2, SLC27A3, SLC29A1, SLC2A1, SLC2A6, SLC35A5, SLC35F2, SLC35F6, SLC38A10, SLC38A7, SLC39A2, SLC39A9, SLC3A1, SLC4A1, SLC6A11, SLC6A14, SLC6A6, SLC7A1, SLC7A5, SLC9D1, SLCO1A2, SLCO2A1, SMAD3, SMARCA1, SMARCA2, SMARCD2, SMC5, SMIM14, SMN1, SMPD2, SMPX, SNCA, SNED1, SNRK, SNRPD2, SNRPD3, SNTB2, SNX19, SORBS3, SOX10, SOX4, SOX9, SP110, SPAM1, SPATS2L, SPEG, SPG7, SPHK2, SPINK2, SPOCK2, SPOCK3, SPON1, SPOUT1, SPRY2, SPRY4, SPTBN5, SPTLC2, SRF, SRGAP3, SRP14, SRP72, SRPK3, SRPX2, SRSF1, SSH1, SSTR2, SSX3, ST14, ST3GAL2, ST3GAL6, ST8SIA4, STAB1, STAG1, STAMBP, STAT6, STC2, STK17B, STK24, STK3, STK38, STN1, STX11, STX12, STX4, STX8, SUCO, SULT1C2, SULT2A1, SUPV3L1, SVIL, SYMPK, SYNJ1, SYT17, SZT2, TAC1, TAF11, TAF2, TAF5, TAF6L, TANK, TAOK2, TARP, TASOR2, TBC1D1, TBC1D22A, TBC1D9B, TBCB, TBCC, TBL1X, TBL3, TBP, TBX3, TBX4, TBXT, TCEAL1, TCF3, TCF4, TCF7L2, TCL1A, TCN1, TDRD3, TEAD4, TEC, TECPR2, TEKT2, TENT5A, TERF1, TESC, TFCP2L1, TFF3, TFRC, TG, TGFA, TGFB2, TGFB3, TGFBRAP1, TGIF1, TGM2, TGM3, TGM4, THOC2, THOC5, THRA, THSD7A, TIA1, TIAM2, TIE1, TIMM17B, TIMM8A, TIMM9, TIMP2, TIMP3, TLE1, TLE3, TMA16, TMCC1, TMED10, TMEM151B, TMEM243, TMEM45A, TMEM94, TMOD2, TMPO, TMPRSS11D, TMPRSS11E, TNFRSF10B, TNFRSF10D, TNFRSF11B, TNFRSF14, TNFRSF4, TNNT1, TOB2, TOM1L1, TOMM20, TOR1AIP1, TPBG, TPGS2, TRA2A, TRADD, TRAF3, TRIB2, TRIM10, TRMT13, TRPM3, TRPV4, TSC22D3, TSFM, TSN, TSPAN31, TSPAN5, TSPAN8, TSPYL4, TTBK2, TTC23, TTC9, TTF1, TUBGCP4, TXNDC9, TXNL4A, TXNRD1, UBE2B, UBE2D3, UBE2S, UBE3A, UBL4A, UCHL5, UGT2B17, ULK1, UNC5B, USO1, USP2, USP46, USP7, USP8, USPL1, VAMP5, VASP, VAV2, VCL, VCP, VDAC1, VDAC3, VHL, VPS41, VPS72, WAPL, WASL, WDHD1, WDR47, WDR74, WDR83OS, WEE1, WIPI1, WNT11, WSB1, WTAP, WWP1, XAF1, XKR8, XRCC5, XYLB, YJU2B, YLPM1, YTHDC2, YWHAQ, YY1, ZBED1, ZBTB16, ZBTB18, ZBTB20, ZBTB43, ZBTB7A, ZC3HAV1, ZDHHC13, ZFP2, ZFR, ZFYVE21, ZMYM1, ZMYM2, ZMYM3, ZMYM5, ZMYND11, ZNF107, ZNF142, ZNF207, ZNF224, ZNF24, ZNF250, ZNF268, ZNF3, ZNF331, ZNF343, ZNF410, ZNF45, ZNF451, ZNF473, ZNF510, ZNF576, ZNF592, ZNF629, ZNF646, ZNF654, ZNF667, ZNF669, ZNF84, ZZZ3
Column: 41598_2022_11143_MOESM2_ESM.xlsx-diffstruct_1a-Genes
Caption: and the pathways used for the network-level analysis were supplied in the Supplementary Table **S1**  Supplementary Table S1

Genes (28): ARVCF, B9D1, CD248, CHRND, CLCA2, DDX19A, EPO, ERBB4, GABBR2, GALR1, GPD2, HS6ST1, KLF4, LAMP3, OR1E1, PARD6A, PASK, PIP4K2A, PLCB1, RGS11, SLC13A3, SLC15A2, SPOCK3, SSTR2, TGM4, UBE2S, WDR83OS, ZMYM2
Column: 41598_2022_11143_MOESM2_ESM.xlsx-diffstruct_1a-ARHGAP6
Caption: and the pathways used for the network-level analysis were supplied in the Supplementary Table **S1**  Supplementary Table S1

Genes (141): ACTG1, ACTN2, ACTR5, ADAM20, ADAT1, ADH1B, AGK, ARHGAP6, ARL4C, ARVCF, ATMIN, ATP13A1, ATP8B1, B9D1, CASQ2, CBX6, CCDC22, CD248, CDC42, CEBPD, CHRND, CLCA2, COL4A3, COX15, DDAH2, DDX19A, DEDD, DLC1, DLG1, E4F1, EDIL3, EIF3B, ENDOG, EPO, ERBB4, FGD1, FGFR1, FH, FYB1, GABBR2, GALNT3, GALR1, GBE1, GPD2, GRIN2C, H2AP, HCN2, HMCES, HS6ST1, HTR6, INPP5F, KIF3C, KLF4, KLK13, LAMA2, LAMP3, LDOC1, LHPP, LILRA2, LMAN1, LPIN1, LRRC14, MDM2, MMP14, MPIG6B, MRM2, MRPS12, MS4A2, MTF2, NAGA, NLRX1, NSUN3, OR1E1, PARD6A, PASK, PDLIM4, PEMT, PEX11A, PHF20, PIGN, PIP4K2A, PLCB1, PLCH1, PLEC, PODXL, PPP2R1B, PRG2, PRKCB, PSG5, PTPA, PXMP4, RAB1B, RAB5A, RGS11, RHBDL1, RHOT2, RNF8, RPS27A, RPS6KA6, RSAD1, RTN4, RXYLT1, SCARB2, SCIN, SLC13A3, SLC15A2, SLC17A1, SLC39A9, SLC7A1, SMARCA2, SMN1, SMPX, SPAM1, SPATS2L, SPG7, SPHK2, SPOCK3, SSTR2, SUCO, TAOK2, TBC1D22A, TBC1D9B, TBXT, TCF4, TGFB2, TGM4, TIAM2, TMA16, TNFRSF10D, TNFRSF11B, TSPAN5, UBE2S, USP2, WDR83OS, WEE1, WWP1, ZMYM2, ZNF107, ZNF224, ZNF250, ZNF3
Column: 41598_2022_11143_MOESM2_ESM.xlsx-diffstruct_1a-Genes_1
Caption: and the pathways used for the network-level analysis were supplied in the Supplementary Table **S1**  Supplementary Table S1

Genes (692): AACS, ABCA2, ABCA3, ABCB8, ABHD5, ABL2, ACACB, ACOT8, ACSS3, ACTA1, ACTL6B, ACVR2A, ADAM20, ADAMTS1, ADD3, ADGRB3, ADH1B, ADSS2, AFF1, AGFG2, AHCY, AHNAK, AKAP1, ALAD, ALCAM, ALDH3A1, ALDH5A1, ANGPTL7, ANKRD36, AOX1, AP1G2, AP1S1, AP2A2, APAF1, APC2, APOBEC3C, APOBEC3G, ARAP2, ARF4, ARHGAP6, ARHGEF9, ARL2, ARL2BP, ARL4D, ARNT2, ASH1L, ASMT, ASPN, ASXL1, ATMIN, ATOX1, ATP11B, ATP2C2, ATP5ME, ATP5MF, ATP5MJ, ATR, ATRAID, ATXN1, AUTS2, BBIP1, BBX, BICD1, BNIP1, BPGM, BRD9, BTBD7, BTN2A2, C10orf88, C1orf116, C1orf21, C1orf216, C4BPA, C5orf15, CA4, CALM1, CALR, CAMSAP1, CAP2, CAPN1, CAPRIN2, CAPZA2, CARTPT, CASP1, CASP8, CBX6, CCDC22, CCDC88A, CCL5, CCNB1, CCNO, CCP110, CD248, CD300A, CD40, CD6, CD79A, CD99, CDC42EP3, CDH6, CDHR5, CDK13, CDK2AP1, CDKN1A, CDKN1C, CDKN2A, CDR2L, CEBPD, CELF2, CELSR1, CEP112, CEP164, CES2, CFAP298, CFDP1, CFLAR, CHIC2, CHRND, CKAP4, CLASRP, CLCA2, CLDN3, CLK3, CLPS, CLSTN1, CLTA, CMC4, CNOT8, CNPPD1, CNPY2, COL6A1, COL6A2, COLEC10, COLQ, COPS8, COQ7, CORO1B, COX11, COX5B, CP, CPNE3, CPSF6, CRAT, CSF1R, CSF2, CSF2RB, CSN2, CTBP1, CTDSPL, CTNNAL1, CTRC, CTSB, CUZD1, CXCL13, CXXC4, CYP11B1, CYP1B1, CYP2J2, CYP3A7, DACH1, DAGLA, DBNDD1, DCLRE1C, DCN, DCUN1D4, DCX, DDOST, DDX10, DDX17, DDX19A, DECR1, DEDD, DENND3, DGKH, DHRS2, DIAPH1, DICER1, DKK2, DKK3, DNAJC9, DNASE2, DOC2A, DOT1L, DRAM1, DST, DUSP26, DYNLL1, DYRK2, EFCAB14, EGR1, EIF1, EIF4A3, EIF4E2, ELL, ELMO2, ELOVL1, EML2, EMX1, ENDOG, ENDOU, ENOSF1, EPO, EPS8L1, ERAP1, ERBB4, ERG28, ESR1, ETNK2, EVPL, EXOC7, EXOG, EZR, FABP7, FAM163A, FAM168A, FAM20B, FAM3C, FAR2, FARS2, FASLG, FAXDC2, FBXL8, FBXO21, FDX1, FGD1, FH, FN1, FOXA2, FOXJ1, FTO, FZD1, GABARAPL1, GABRR1, GALNT3, GALT, GAPDH, GAS2L1, GATM, GBP1, GCAT, GEM, GH1, GJA1, GLCE, GMPR, GMPS, GNAI3, GNB5, GNG5, GNL3L, GNPDA1, GP5, GP6, GPD1L, GPD2, GPR107, GPR37L1, GPR88, GPS2, GRB10, GRIN2C, GRK6, GRSF1, GTF2I, GTF2IRD2B, GTPBP1, GULP1, GYPA, H2AP, H3-3A, H4C11, HAAO, HADH, HAO1, HARS2, HCFC1, HDGFL3, HGD, HGF, HIBCH, HIPK2, HLA-DQA1, HLA-DRB4, HMCES, HNRNPD, HPS1, HRK, HSD17B4, HSPA13, HSPA4L, HSPD1, HTRA1, HTT, HYPK, ICAM1, ICE2, IER3, IKBKE, IL6R, INPP5B, INPP5F, INTS1, IP6K1, ISG20, ITGA7, ITGBL1, ITM2A, ITPK1, JADE3, JAK3, JMJD6, JUN, KCNJ6, KCNK3, KDM4A, KEAP1, KIF5C, KIR2DS4, KLC1, KLF3, KLHL27, KLK3, KLK5, KNOP1, KRCC1, KRT15, KRT6A, KRTAP4-7, LAMA3, LAMB3, LAMP2, LAMP3, LEF1, LHB, LIMK1, LOC728392, LPAR4, LPCAT1, LPIN1, LRAT, LRRC1, LRRC14, LSM4, LSM7, LST1, LTB4R, LYRM4, LYST, MAFF, MAGEA4, MAGOH, MAK, MAP2K5, MAP2K6, MAP4K3, MAPKAPK2, MARCKS, MARK1, MAU2, MAX, MBNL3, MBOAT7, MCF2L, MCM3AP, MCM4, MDM2, MERTK, METTL22, MFGE8, MKI67, MKRN1, MLH3, MMP14, MOB1A, MORC2, MPO, MPPE1, MPST, MR1, MRM2, MRPS31, MRTO4, MSRB2, MSX2, MT1G, MTA2, MTCL1, MTF2, MTM1, MTRR, MTX2, MYO1B, MYO1D, NAGA, NDOR1, NEUROG2, NF2, NFATC2IP, NID1, NKTR, NKX2-1, NME6, NME7, NMU, NNMT, NOL7, NPAS2, NPC2, NPHP4, NRG1, NRXN1, NRXN3, NSD1, NSG1, NSUN3, NTS, NUDT21, NUP62, OAS1, OGT, OR2H2, P4HB, PAH, PAK6, PASK, PCDH11X, PCGF2, PDE12, PDE3B, PDE4D, PDE8A, PDGFRA, PDK2, PDLIM4, PDXK, PDYN, PEX11A, PEX7, PFDN4, PGAP3, PGS1, PHF20, PIK3C3, PIM2, PIP4K2A, PLA2G2A, PLA2G7, PLCL2, PLEKHB2, PLK2, PLK3, PLK4, PLPP1, PMP2, POP1, POSTN, POT1, PPFIA1, PPFIA4, PPID, PPIL2, PPM1A, PPP1CA, PPP1R10, PPP1R12A, PPP1R7, PPP2R1B, PPP2R2A, PPP2R5E, PPP4R3B, PRCP, PRPF31, PRR3, PRRC2C, PRSS23, PRSS8, PSMB7, PSMD14, PSMD4, PSMD9, PTGS1, PTHLH, PTPN14, PXDC1, PXMP4, QDPR, RABAC1, RANGRF, RAPGEF2, RASGRF1, RBBP4, RBM6, RBMX2, RELA, RETREG1, RFPL1, RFX3, RHBDL1, RHOBTB3, RHOT2, RIBC2, RIOK3, RIOX1, RNF128, RNF14, RNF34, RNPEPL1, RO60, RPL11, RPL26L1, RPS11, RPS19, RPS6KA6, RPS7, RRP1, RRP7A, RSRC2, RUNX2, RWDD3, SAMM50, SCARB2, SCCPDH, SCIN, SCLY, SCN1A, SCNN1B, SCRN1, SDK2, SEC23B, SEC62, SELENOP, SEMA3B, SEMA3E, SEPHS1, SESN1, SETD3, SFTPD, SGCD, SH3BGR, SH3GLB2, SHOC2, SINHCAF, SLAMF7, SLC15A2, SLC16A1, SLC16A3, SLC16A7, SLC16A8, SLC17A1, SLC19A1, SLC1A5, SLC22A3, SLC25A20, SLC26A6, SLC27A2, SLC27A3, SLC35F2, SLC35F6, SLC38A10, SLC38A7, SLC39A2, SLC39A9, SLC3A1, SLC6A11, SLC6A14, SLC7A5, SLCO1A2, SMAD3, SMARCA2, SMARCD2, SMC5, SMIM14, SMPD2, SNCA, SNED1, SNRK, SNRPD3, SNTB2, SORBS3, SOX9, SPATS2L, SPG7, SPHK2, SPOCK3, SPON1, SPOUT1, SPRY4, SPTBN5, SPTLC2, SRP14, SRPK3, SSTR2, ST3GAL2, ST3GAL6, ST8SIA4, STAB1, STAT6, STC2, STK24, STK38, STN1, STX8, SULT1C2, SUPV3L1, SVIL, SYT17, SZT2, TAF11, TANK, TASOR2, TBCB, TBCC, TBL3, TBP, TCF3, TCF4, TCL1A, TCN1, TEAD4, TECPR2, TENT5A, TERF1, TFCP2L1, TFF3, TFRC, TG, TGFA, TGFBRAP1, TGM3, TGM4, THOC5, THRA, TIE1, TIMM17B, TMA16, TMEM151B, TMEM243, TMOD2, TMPO, TNFRSF10B, TNFRSF14, TNFRSF4, TOB2, TOM1L1, TOMM20, TPGS2, TRA2A, TRADD, TRIB2, TRMT13, TRPM3, TSPAN8, TUBGCP4, TXNDC9, TXNRD1, UBE2D3, UNC5B, USP7, USP8, VAMP5, VCL, VCP, VDAC3, WASL, WDR47, WDR74, WNT11, WTAP, XKR8, XYLB, YJU2B, YLPM1, ZBTB16, ZBTB43, ZC3HAV1, ZDHHC13, ZFP2, ZMYM1, ZMYM3, ZNF142, ZNF207, ZNF224, ZNF24, ZNF268, ZNF410, ZNF473, ZNF510, ZNF576, ZNF629, ZNF667, ZNF669, ZZZ3
Column: 41598_2022_11143_MOESM2_ESM.xlsx-diffstruct_1a-Upregulated
Caption: and the pathways used for the network-level analysis were supplied in the Supplementary Table **S1**  Supplementary Table S1

Genes (840): AAGAB, AAMDC, ABCA1, ABCA2, ABCB1, ABCB6, ABCC2, ABCF1, ABHD4, ABT1, ACAA1, ACP1, ACSL1, ACTG1, ACTN2, ACTR5, ACYP1, ADAT1, ADCY8, ADGRG2, ADGRG6, ADGRL1, ADIPOR2, ADISSP, ADNP2, AEBP1, AFDN, AGFG1, AGK, AJAP1, AK5, AKAP6, ALK, AMFR, AMOT, ANGPTL2, ANKRD1, ANKRD46, ANO1, ANXA7, AP3D1, APAF1, APEX2, APLP2, APMAP, ARFGAP3, ARHGAP22, ARHGAP26, ARHGEF17, ARHGEF6, ARHGEF7, ARID4B, ARL1, ARL4C, ARL6IP1, ARPC2, ARPC5, ARVCF, ATG3, ATP13A1, ATP2C1, ATP5MC3, ATP6AP2, ATP7B, ATP8B1, ATXN7L3B, AVPR1A, B3GALT2, B3GAT3, B9D1, BBS4, BCAP31, BICRA, BIRC3, BLZF1, BMPR1B, BNC2, BOLA1, BRAP, BRD3OS, BRD4, BTK, BUB3, BUD31, CACNA1A, CACNA1C, CALCA, CAMK2B, CAMP, CAMTA1, CAPZA2, CASQ2, CAV1, CAVIN1, CBX8, CCDC186, CCDC51, CCDC57, CD1B, CD207, CD28, CD47, CD69, CD74, CDC42, CDC42EP3, CDC45, CDH15, CDH6, CDK20, CDK5RAP1, CDK9, CEACAM6, CELF2, CENPC, CENPI, CENPU, CEP350, CEP57, CEP68, CFAP45, CFDP1, CFLAR, CHAF1A, CHAF1B, CHN2, CHPF2, CHST2, CIDEC, CLC, CLCN3, CLEC11A, CLMN, CLUL1, CNMD, CNN3, CNOT3, CNOT9, COG5, COL11A1, COL11A2, COL21A1, COL4A3, COL5A1, COL8A2, COX15, COX4I1, COX6A2, CREM, CRISP1, CSF2, CSGALNACT2, CSNK1G1, CSTB, CSTF1, CTBP2, CUL5, CYB5R1, CYBB, CYFIP2, CYP2A7, CYP39A1, DAB2, DAG1, DAZAP2, DBI, DCAF11, DCTN5, DDAH2, DDX19A, DDX49, DEK, DENND1B, DESI1, DGCR2, DHCR7, DHX35, DHX58, DHX9, DIO2, DLC1, DLG1, DLG3, DNAAF11, DNAJB12, DNASE1, DRG1, DTX3, DUS4L, DUSP2, DUSP4, DUT, DXO, DYNC1LI1, DYNLT3, DYRK1A, DYRK2, DYRK3, E4F1, EDA, EDIL3, EFEMP1, EFNA4, EFS, EIF2AK2, EIF3B, ELF5, ELL2, EML3, ENG, ENO1, ENOSF1, ENOX2, ENPP2, ENTREP1, ENTREP3, EPHA2, EPHB2, EPS15L1, EPYC, ERAL1, ERCC1, ERLIN1, ESR1, EVI2B, EXOSC2, EXTL3, F5, F8, FABP6, FAM234B, FAM50A, FAM89B, FAM8A1, FASTK, FAXDC2, FBN2, FBXL15, FBXO21, FBXO42, FGF2, FGF21, FGFR1, FGFR2, FGL2, FHL1, FKBP1A, FKRP, FLNA, FLOT2, FLT3, FNBP4, FNDC3B, FOXG1, FOXK2, FPR2, FRZB, FUT2, FYB1, GABBR2, GALNT3, GALNT7, GALR1, GANAB, GATA4, GATB, GBE1, GBP2, GDF9, GEMIN6, GFAP, GFOD1, GGA2, GGA3, GLB1, GLIPR1, GLYR1, GNAI1, GNAS, GNAT3, GON4L, GPD1, GPR17, GPR176, GPR21, GPR4, GPSM3, GRM4, GSK3A, GTF2H2, GTPBP6, GZMH, H2AC4, HAP1, HAT1, HCN2, HDAC3, HDDC2, HDLBP, HEBP2, HFE, HGH1, HIF1AN, HILPDA, HIPK3, HIRIP3, HMBOX1, HMGB1, HMGCS2, HNF4A, HNRNPD, HNRNPDL, HNRNPUL1, HOXA10, HOXA2, HOXA6, HOXB7, HPS1, HS6ST1, HSBP1, HSD17B8, HSPA12A, HSPA13, HSPA5, HSPBP1, HTR6, HUNK, IBTK, ICAM2, IDE, IDH3A, IDS, IDUA, IER2, IGF1R, IL10RB, IL13RA1, IL1RAP, IL7R, IMPG1, INHBE, INPP4B, INPP5A, INTS6, IPO9, IRF5, ITGA2B, ITIH2, ITIH5, IVD, IZUMO4, KAT2A, KAT6B, KCNB2, KCND1, KCNE2, KCNMA1, KDELR3, KDM3A, KIAA0040, KIAA0513, KIAA0586, KIF13B, KIF22, KIF3C, KLF1, KLF10, KLF4, KLK13, KLK2, KLRC4, KLRD1, KMT2B, KPNB1, KRT10, L1CAM, LAMA2, LAMA5, LAMP1, LBP, LDLRAD4, LDOC1, LEFTY2, LEPROTL1, LHPP, LIAS, LIFR, LIG4, LILRA2, LILRB2, LLGL1, LMAN1, LMNA, LMTK2, LRBA, LRFN3, LRIG2, LRP6, LSM1, LSM12, LY75, LY9, LYL1, LYPD1, LYSET, LZTS1, MAD2L1, MAD2L1BP, MAGI1, MAGI2, MAGOHB, MAML1, MAN2A1, MAP3K12, MAP3K13, MAP4, MAP4K2, MAPT, MATK, MAX, MBD5, MCM3AP, MCM6, MCUB, MCUR1, MED24, MEF2A, MEFV, MEP1B, MET, METTL3, MFAP5, MFN1, MFNG, MGAT5, MGST2, MIA3, MICA, MIEF1, MIIP, MINDY3, MLX, MNT, MOAP1, MOG, MORC1, MORC2, MPG, MPIG6B, MPZ, MRC2, MRPS12, MRPS18A, MS4A2, MT1X, MTAP, MTERF3, MTM1, MTO1, MTR, MVK, MYC, MYF6, MYH14, MYL4, MYL7, MYOT, NAGA, NBPF1, NDE1, NDUFA13, NDUFAF5, NDUFB8, NDUFS1, NDUFS2, NEK2, NEK3, NET1, NEURL1, NF2, NFATC3, NFKB2, NFKBIA, NHERF1, NKTR, NLGN1, NLRX1, NME1, NME5, NOC4L, NOL9, NOLC1, NOTCH2, NPR2, NPR3, NPY1R, NR3C2, NR4A3, NSMAF, NTRK3, NUBP1, NUCB1, NUDT11, NUDT15, NUP210, ODAM, OPA1, OPCML, OR1E1, OR3A1, OR6A2, OSBPL11, OSBPL3, OSBPL7, OSGIN2, OSM, OSR2, P2RX5, P2RX6, PADI4, PAF1, PAK1, PAPOLB, PAQR6, PARD6A, PARK7, PASK, PATZ1, PAX8, PBOV1, PCCA, PCDHGC3, PCMT1, PDCL, PDE4DIP, PDGFD, PDLIM4, PDP1, PDPN, PDZD2, PECAM1, PEMT, PFDN1, PFKFB3, PGRMC2, PHACTR2, PHC1, PHF2, PHOX2B, PICALM, PIGB, PIGF, PIGN, PIK3IP1, PIK3R3, PIM1, PITPNA, PITPNC1, PKN2, PKNOX2, PKP2, PLAAT4, PLBD1, PLCB1, PLCH1, PLEC, PLXNB3, PMPCA, PNOC, PNPLA3, PODXL, PODXL2, POLD3, POLR2D, POPDC3, PPID, PPP1R12B, PPP1R2, PPP2R5D, PPP5C, PRDX3, PRG2, PRKAR2A, PRKCB, PRPS1, PRPS2, PRR5, PSAP, PSEN1, PSEN2, PSENEN, PSG5, PSMA1, PSMB3, PSMD1, PSME3IP1, PSMG2, PTPA, PTPN11, PTPRU, PUDP, PUM1, PVR, PYGO1, QPRT, QTRT2, R3HDM4, RAB1B, RAB5A, RABGGTB, RAD23A, RAD51C, RAPGEF5, RASSF2, RBFOX2, RBM25, RECK, REEP1, RETREG2, RFWD3, RFXANK, RGP1, RGS11, RGS12, RGS16, RGS2, RHBDF1, RHBG, RHD, RHOBTB1, RING1, RIOK2, RIOX2, RIT1, RMDN1, RNF126, RNF138, RNF8, RPA3, RPL10L, RPRD2, RPS16, RPS27A, RPS28, RRBP1, RSAD1, RSL1D1, RTCB, RTF1, RTL8C, RTN4, RUBCNL, RXYLT1, S100A9, S100B, SARDH, SART1, SC5D, SCAI, SCAMP4, SCNN1G, SCP2, SELE, SELL, SEMA4D, SENP5, SERPINE1, SFTPC, SGSH, SH2D1A, SH3BGRL, SH3BP2, SHANK2, SHMT2, SIGLEC6, SKIC2, SKIC8, SKP2, SLC10A3, SLC13A3, SLC14A1, SLC16A5, SLC19A2, SLC25A4, SLC29A1, SLC2A1, SLC2A6, SLC35A5, SLC4A1, SLC6A6, SLC7A1, SLC9D1, SLCO2A1, SMAD3, SMARCA1, SMN1, SMPX, SNRPD2, SNX19, SOX10, SOX4, SP110, SPAM1, SPEG, SPINK2, SPOCK2, SPOCK3, SPRY2, SRF, SRGAP3, SRP72, SRPX2, SRSF1, SSH1, SSX3, ST14, STAG1, STAMBP, STK17B, STK3, STX11, STX12, STX4, SUCO, SULT1C2, SULT2A1, SYMPK, SYNJ1, TAC1, TAF2, TAF5, TAF6L, TAOK2, TARP, TBC1D1, TBC1D22A, TBC1D9B, TBL1X, TBX3, TBX4, TBXT, TCEAL1, TCF7L2, TDRD3, TEC, TEKT2, TERF1, TESC, TGFB2, TGFB3, TGIF1, TGM2, THOC2, THRA, THSD7A, TIA1, TIAM2, TIMM8A, TIMM9, TIMP2, TIMP3, TLE1, TLE3, TMCC1, TMED10, TMEM45A, TMEM94, TMPRSS11D, TMPRSS11E, TNFRSF10B, TNFRSF10D, TNFRSF11B, TNNT1, TOR1AIP1, TPBG, TRAF3, TRIM10, TRPV4, TSC22D3, TSFM, TSN, TSPAN31, TSPAN5, TSPYL4, TTBK2, TTC23, TTC9, TTF1, TXNL4A, UBE2B, UBE2S, UBE3A, UBL4A, UCHL5, UGT2B17, ULK1, USO1, USP2, USP46, USPL1, VASP, VAV2, VDAC1, VHL, VPS41, VPS72, WAPL, WDHD1, WDR83OS, WEE1, WIPI1, WSB1, WWP1, XAF1, XRCC5, XYLB, YTHDC2, YWHAQ, YY1, ZBED1, ZBTB18, ZBTB20, ZBTB7A, ZC3HAV1, ZFR, ZFYVE21, ZMYM2, ZMYM5, ZMYND11, ZNF107, ZNF250, ZNF3, ZNF331, ZNF343, ZNF45, ZNF451, ZNF592, ZNF646, ZNF654, ZNF84
Column: 41598_2022_11143_MOESM2_ESM.xlsx-diffstruct_1a-Downregulated
Caption: and the pathways used for the network-level analysis were supplied in the Supplementary Table **S1**  Supplementary Table S1

Paper: PMC9065671 (part 1 of 4)
